Paper: PMC4882867
Gene lists read by software from the paper's tables and supplementary files (Rummagene). Names were converted to human gene symbols, whatever the organism studied; row order is not kept.

Column: 12885_2016_2374_MOESM1_ESM.xlsx-Table_S1A-Table_S1A_-_Mutations_associated_to_ALL_in_cancer_gene_census; 12885_2016_2374_MOESM1_ESM.xlsx-Table_S4-Table_S4_Ranking_ALL_driver_genes
Genes (116): FANCA PHF6 ETV6 ATM BCOR NOTCH2 GOPC ARID1A STK11 GATA1 ATRX ERBB2 MAP2K1 EZH2 NUMA1 NUP214 KMT2A KDR MSH2 BUB1B FGFR1 PIM1 IKZF1 PMS1 PIK3CA EP300 KMT2D BRCA1 IDH2 JAK1 KMT2C CDK4 RNF43 MLH1 RET MPL CARD11 KDM6A ROS1 CYLD PAX5 TBL1XR1 DNMT3A TP53 IDH1 RUNX1 NF2 PDGFRB NF1 KIT ARHGEF12 PTEN JAK3 ABL1 SRSF2 CDKN2A RB1 CREBBP TCF3 WT1 LHFPL6 MSH6 NOTCH1 GATA2 FBXW7 AMER1 CRLF2 HRAS NSD2 TCF12 SMARCA4 PDGFRA MED12 GATA3 CBL CALR PTPRC TSC2 BCL10 ECT2L IL7R APC SOCS1 PTPN11 CACNA1D MAP2K4 EGFR LCK TPR SUZ12 NRAS CTNNB1 TET2 MRTFA FGFR3 MET KRAS H3-3A TFEB TRRAP UBR5 PATZ1 TCF7L2 ALK TNFAIP3 FLT3 PMS2 CDK6 SH2B3 FGFR2 PIK3R1 SMARCB1 AKT1 DNM2 JAK2 BRAF

Column: 12885_2016_2374_MOESM1_ESM.xlsx-Table_S1B-Table_S1B_Driver_genes_affected_by_subtle_mutations_among_the_ALL_census_genes
Genes (74): H3-3A TET2 ERBB2 FGFR3 EP300 TP53 DNMT3A JAK1 BRCA1 PDGFRA SMARCA4 MLH1 KDM6A IKZF1 AKT1 PIK3CA NF1 KMT2C SRSF2 CARD11 NF2 HRAS MET CDKN2A TNFAIP3 GATA1 EZH2 ATM IDH1 RNF43 MAP2K4 PTPN11 FGFR2 FLT3 CREBBP FBXW7 PHF6 JAK3 KIT MED12 NOTCH2 WT1 EGFR GATA3 RUNX1 PTEN CBL ALK SOCS1 RET MPL IDH2 PAX5 STK11 MSH6 BRAF SMARCB1 GATA2 PIK3R1 CYLD BCOR NOTCH1 ABL1 JAK2 KRAS ATRX CRLF2 ARID1A RB1 MAP2K1 NRAS MSH2 CTNNB1 APC

Column: 12885_2016_2374_MOESM1_ESM.xlsx-Table_S2A-Table_S2A-_Interactions_between_ALL-related_proteins_identified_in_the_literature_in_2_different_scientific_reports_and_by_2_different_methods
Genes (39): HRAS AKT1 JAK3 H3-3A BRAF TCF3 ABL1 KIT PTPRC PDGFRA RET EP300 PDGFRB CBL EGFR BCL10 JAK2 APC CDK4 LCK RUNX1 SMARCA4 MET PIK3CA MLH1 CTNNB1 JAK1 SMARCB1 PIK3R1 EZH2 TP53 ERBB2 CDKN2A MSH2 ATM CREBBP FBXW7 PTPN11 BRCA1

Column: 12885_2016_2374_MOESM1_ESM.xlsx-Table_S2A-Unnamed_1
Genes (48): STK11 SUZ12 PTEN MET EP300 TRRAP PDGFRB ERBB2 CDK4 KDR CTNNB1 CARD11 PMS1 HRAS PMS2 BRCA1 JAK1 ABL1 PIK3CA MAP2K4 EGFR BRAF NOTCH1 MSH2 UBR5 TCF7L2 NRAS PTPRC MPL TP53 SH2B3 CDK6 FANCA KMT2A TCF3 MSH6 MAP2K1 SOCS1 CBL PIK3R1 JAK2 RB1 ATRX ARID1A KIT SMARCB1 MLH1 PTPN11

Column: 12885_2016_2374_MOESM1_ESM.xlsx-Table_S2B-Table_S2B_-_degree_of_connectivity_for_interacting_ALL-related_proteins
Genes (63): CDKN2A SMARCA4 CARD11 SH2B3 SUZ12 RUNX1 TP53 KIT PIK3CA AKT1 SMARCB1 UBR5 JAK3 FBXW7 ERBB2 SOCS1 CREBBP STK11 CDK6 PDGFRA CTNNB1 PDGFRB PTPRC PTPN11 MAP2K1 RB1 CBL EP300 KDR ARID1A TRRAP RET HRAS JAK1 ATM FANCA PTEN MPL EZH2 APC TCF7L2 PMS1 KMT2A NRAS MLH1 TCF3 JAK2 CDK4 NOTCH1 MAP2K4 BRAF MSH6 BCL10 ATRX PMS2 MSH2 H3-3A MET LCK EGFR ABL1 PIK3R1 BRCA1

Column: 12885_2016_2374_MOESM1_ESM.xlsx-Table_S3-Table_S3_-_Co-occurrence_of_mutations_in_ALL_samples
Genes (51): PTEN RB1 BRCA1 JAK3 CDKN2A PMS1 MLH1 MSH6 ABL1 FBXW7 PIM1 CREBBP MSH2 JAK1 PTPN11 CBL EZH2 AKT1 FGFR3 FLT3 NOTCH1 PIK3CA MED12 CALR NUMA1 PDGFRA JAK2 ALK KDR ERBB2 MPL SOCS1 KRAS ATM PIK3R1 GATA1 BRAF CTNNB1 TP53 LCK NRAS ETV6 FANCA HRAS PAX5 KIT TCF3 EGFR RUNX1 IL7R SMARCB1

Column: 12885_2016_2374_MOESM1_ESM.xlsx-Table_S3-Unnamed_1
Genes (55): JAK1 EGFR CREBBP KDR WT1 PTPRC KIT DNMT3A TP53 MAP2K4 ATRX PDGFRA TCF12 NSD2 GATA1 NF2 AKT1 SMARCB1 CRLF2 ALK ERBB2 BRCA1 CDK4 HRAS EP300 UBR5 PTPN11 PTEN FGFR1 PDGFRB SOCS1 RB1 TRRAP LCK FBXW7 FGFR2 PIK3CA JAK3 MSH6 NF1 ARID1A APC RET MAP2K1 PIK3R1 MSH2 TCF3 STK11 MET CTNNB1 TBL1XR1 RUNX1 PMS2 IL7R MLH1

Column: 12885_2016_2374_MOESM1_ESM.xlsx-Table_S5A-Table_S5A_-_Interactions_of_ALL-related_proteins_identified_in_literature-curated_data_LCI_and_in_our_yeast_two-hybrid_screen_Y2H
Genes (82): CDK6 PIK3CA PMS2 TCF7L2 SH2B3 CTNNB1 NF2 SMARCA4 KDR FANCA ATM PDGFRA MET EP300 RUNX1 KMT2A PIK3R1 TSC2 KRAS MAP2K4 JAK2 ERBB2 HRAS ALK BUB1B CDK4 NOTCH1 MSH2 PDGFRB EGFR BRCA1 CREBBP FGFR1 PAX5 CBL CYLD ATRX PTEN ARID1A MAP2K1 BCL10 RNF43 TRRAP ABL1 STK11 DNM2 ROS1 TCF3 SMARCB1 BRAF IKZF1 NSD2 RET PTPRC MLH1 TNFAIP3 CDKN2A APC IDH1 PIM1 LCK FGFR2 MSH6 TP53 PTPN11 SUZ12 EZH2 H3-3A SOCS1 JAK3 UBR5 KIT JAK1 FBXW7 TBL1XR1 AKT1 RB1 WT1 DNMT3A KDM6A KMT2C FGFR3

Column: 12885_2016_2374_MOESM1_ESM.xlsx-Table_S5A-Unnamed_1
Genes (374): YWHAZ PTPN11 SMAD2 BEX2 MYOD1 NBN LAX1 KRTAP10-3 SAXO1 KDR CEP70 AR DKK3 FAM9B H4C1 JUN KMT2A LDOC1 CDKN1A H3C1 CHUK SOCS1 SUZ12 FMR1NB KPNA5 PNCK MLH3 MXI1 H3C14 CDKN2D CDC27 RXRA PDGFB SMAD3 EPOR EGFR MIF4GD NSUN5 MET CCND1 RBBP5 SOS1 TRMT2B KLF4 STK11 MAGEA8 ABL1 HUWE1 STAT1 THAP1 KIT IKBKG KRTAP10-5 NOL4 GOPC SRSF10 SMARCE1 CRK BRCA1 PMS1 CYB5D2 ZGRF1 SKP1 BEX1 CREB1 DAXX DMRTC1 FOS FAM131A ZC3H11A SH2B3 BHLHE40 SREBF1 IDI1 CEP76 KLC3 MAP3K1 RBBP8 TP73 GSK3B GARIN5A RAD51 NFKB1 KRT6B ANKRA2 WDR5 YY1 DNAJA3 PDGFRB HCK LYPD4 NCK2 DNMT3B HSPB1 STAT5B STAT3 PTPRJ PPP1CA PTPN6 AXIN1 VAMP1 KRTAP10-9 CETP PRDM14 MYC RHOA SERPINF1 TEKT5 CALM1 MDM2 TMOD4 TLK1 VAV1 PTEN TNRC6A ATP5F1A UBE2V2 CHEK1 LENG8 DVL3 HOMEZ ZNF687 TSC22D4 LZTS2 EP300 DNMT3A KCTD9 TCF3 CCDC120 ASPRV1 EFHC2 B3GALT4 SMARCB1 HACL1 H2AX PARP1 CTDSP1 TRIM27 SOCS3 MAPK1 FRS2 RAF1 ZAP70 TFIP11 SMARCC1 UBC HGS RB1 UBR5 JAK1 RINT1 ZUP1 PIK3R2 UBL7 MSH6 SUMO1 STAT5A PSEN1 RANGRF CCNDBP1 BRAF RPA1 ABI2 HSPA8 CDKN2C NCOA3 SIX2 ASH2L GOLGA2 INSR NCOA2 MAF1 NRAS KAT2A ETS1 PIAS1 TRRAP HDAC2 ATRX SERF2 CBL JAK2 KRTAP10-4 DNMT1 KRTAP10-1 CSF1R VIM STARD10 HIF1A APC EZR MUC1 IKZF3 HSFY1 CREBBP COL4A6 PMS2 RAB7A PLCG1 CTNNB1 KRTAP10-7 GAB1 IRS1 CDCA7L BLZF1 HOOK2 HDAC3 NPM1 CDC37 EXOC2 KPNA4 HNRNPM MRE11 KRT15 NCOR1 OTX2 ZNF398 FIGNL1 HLA-DOB CDK4 CRACR2B GTF2A2 UBE2L3 UBE2D2 LNX2 MDM4 HDAC1 PCNA PIAS2 FHL2 MDC1 STUB1 CTDSP2 GRIK2 ESR1 SIRT1 FGF1 ETV7 CDK6 BCR FOXO4 TYK2 KAT2B SFN HSPA9 MSH3 FAM185A TP53 CEP126 PLK1 RASA1 EED MAP2K1 FYN PIK3CA SLC9A9 ATF2 KRT6A HMGN5 TCL1A YWHAH YWHAB SP1 EXT1 CCDC33 SLN YWHAQ RET CDKN2B TCF7L2 CEP57L1 USP7 TNFAIP1 RBM26 MPL POLR2A CHEK2 ZNF839 NEDD4 ARL11 CRKL ZBED1 PLEKHA4 PSMD10 KRT19 HRAS CTNNA1 CCND3 TRAF2 KPNA6 AZIN1 CXCL11 MBIP IHO1 TRIM32 TASOR2 DAZAP2 HSP90AB1 VDR GFAP CD69 NOTCH1 PML BLM RBBP4 ARL6IP5 SRC LYN RIN1 RELA MSH2 CDC23 TWIST1 DVL2 ORMDL3 ERBB2 SH3KBP1 KIAA1191 INPPL1 FANCA ARID1A GRB2 NDUFA13 SNRPD1 GMNN ITSN1 PTPRC EXO1 ERBB3 FAN1 SMARCC2 PTP4A3 AGGF1 MAP2K4 KHDRBS1 ANAPC7 SHC1 UBE2I BRCC3 NR3C1 TP53BP1 CDH1 OSGIN1 PHB1 DPH6 LY96 GTF2I TLE3 CAMK2D CSNK2A1 KRT6C NUP62 CDKN2A RADX ANAPC15 TLE5 SLC38A1 CENPA PTPN1 YWHAG HSP90AA1 CARD11 UBOX5 CCDC136 LGALS1 HMBOX1 NCK1 ACKR3 HSPA5 MAGED1 ZNF679 HDAC6 POU2AF1 RNASEH2B

Column: 12885_2016_2374_MOESM1_ESM.xlsx-Table_S5B-Table_S5B_-_Degree_of_connectivity_for_the_LCI_and_Y2H_interactors_with_ALL-related_protein
Genes (323): HSP90AB1 BLZF1 KLF4 YY1 HSPA8 HACL1 CETP MIF4GD JUN STAT1 GFAP BEX1 KRT15 TFIP11 GTF2A2 CCND3 PLCG1 TNRC6A KRTAP10-7 ARL6IP5 ZBED1 ABI2 CHEK2 RADX EFHC2 MLH3 KRTAP10-9 UBC AGGF1 EPOR VIM UBL7 KRTAP10-5 NPM1 STAT5B ETS1 MAGEA8 BCR HDAC1 ZUP1 ATF2 TMOD4 SUMO1 EED ZGRF1 SP1 DAXX PARP1 KHDRBS1 HDAC2 CRK NSUN5 HGS KRT6A YWHAG STAT5A FGF1 SRC RINT1 TNFAIP1 BEX2 CCNDBP1 TSC22D4 AXIN1 CDC23 UBE2V2 LYPD4 ORMDL3 PSEN1 CHUK HLA-DOB KCTD9 ATP5F1A RBBP4 HNRNPM GTF2I FAM9B RANGRF SOS1 NDUFA13 YWHAH HDAC6 CD69 CCDC120 RAB7A CSNK2A1 RIN1 CCDC33 KPNA5 CDKN2D SLC38A1 MSH3 PNCK EXO1 SFN DVL2 KAT2B IHO1 TYK2 H4C1 MAPK1 BRCC3 ZNF687 LAX1 ETV7 SLN AR RBBP5 CALM1 MBIP HDAC3 VAV1 MUC1 FRS2 ESR1 SMARCC1 CEP57L1 GRB2 PIAS2 CSF1R STAT3 FYN PSMD10 CDC27 TP73 KAT2A ZNF839 GARIN5A TLE5 CCND1 MAP3K1 HSPA9 STARD10 GAB1 AZIN1 LDOC1 SH3KBP1 RXRA FOXO4 MAGED1 USP7 PCNA H3C14 RELA FOS H3C1 ZNF679 PPP1CA EXOC2 NCOR1 STUB1 SERF2 IRS1 PLEKHA4 THAP1 ARL11 KRTAP10-1 CTDSP1 SRSF10 EXT1 ANAPC7 PIK3R2 CEP76 UBE2I TRIM32 ITSN1 LGALS1 SNRPD1 LY96 DPH6 SMARCC2 NR3C1 INSR CXCL11 TRMT2B HMBOX1 RPA1 DMRTC1 TASOR2 DAZAP2 NBN FHL2 SREBF1 KRT6C PTPRJ B3GALT4 KPNA6 KRTAP10-3 ACKR3 CENPA DVL3 COL4A6 HIF1A DNMT3B MDC1 NOL4 PLK1 ANKRA2 ERBB3 H2AX GRIK2 RAF1 INPPL1 CYB5D2 CDH1 IKBKG TWIST1 NCOA3 HSPA5 NCK2 TLE3 ANAPC15 CTDSP2 FIGNL1 FAM185A EZR CREB1 MYC CEP126 OTX2 LYN TLK1 CTNNA1 ASH2L MRE11 KIAA1191 KRTAP10-4 MXI1 SLC9A9 NCK1 TEKT5 GMNN CEP70 SMARCE1 PTPN1 VAMP1 BLM DNMT1 PTPN6 POU2AF1 UBE2D2 HOMEZ PDGFB FAN1 BHLHE40 SKP1 LNX2 RNASEH2B DNAJA3 SIRT1 KRT6B POLR2A WDR5 UBE2L3 SMAD3 TRAF2 SOCS3 FAM131A HMGN5 MDM2 NCOA2 ZC3H11A OSGIN1 UBOX5 VDR NUP62 SIX2 CRACR2B TRIM27 DKK3 CHEK1 GSK3B NFKB1 RAD51 SERPINF1 CRKL LZTS2 IDI1 PTP4A3 CDC37 YWHAQ YWHAB TP53BP1 LENG8 SAXO1 NEDD4 SHC1 RHOA PIAS1 MYOD1 RBBP8 HSP90AA1 PHB1 GOLGA2 TCL1A MAF1 HCK RASA1 HOOK2 RBM26 SMAD2 ZNF398 KLC3 MDM4 HUWE1 KRT19 HSFY1 CCDC136 IKZF3 FMR1NB CAMK2D CDKN1A CDKN2C PRDM14 CDCA7L CDKN2B GOPC ZAP70 ASPRV1 PML KPNA4 HSPB1 YWHAZ

Column: 12885_2016_2374_MOESM1_ESM.xlsx-Table_S6B-Table_S6B_-_Upregulated_genes_in_siEXT1_condition
Genes (409): F2R NPTX1 CSRNP1 ADARB2 STRN4 USP53 SLC3A2 NUTF2 CD83 NCS1 ANK3 SLC43A2 MED24 CREM PPP2CA VDR ITGA2 GPR37 VMA12 FOXK1 JAG1 SLC22A3 SYN3 MTHFD1L ALDH1A3 DMD CRISPLD2 SAT1 CENPB SH3GL1 KIAA1549 ATF3 POLR2M M6PR FAM234B GLCCI1 GPRC5A RGS2 TADA2B HERPUD1 FNIP2 ZCCHC24 B4GALT3 HOXA10 ADAMTS15 CYTH1 ARRDC3 KPNA4 ST6GAL1 LTAP1 EIF4G3 STK38L CHD8 URB1 CCNY DOHH SFXN1 HCN2 VGLL4 IER5 MARCHF8 PLEKHM2 PYGL SMARCA4 ODC1 AMIGO2 HBEGF PHLPP1 PI4KA FZR1 TCF12 PEX3 ANKH MEIS2 TMEM87A TOP1 NACC2 MAFK HIPK1 CEBPD YWHAG TULP4 HTATSF1 IER3 MAP2K2 CNST DCLK2 DRAM1 DOCK4 RTTN DUSP2 LSMEM2 LLGL1 CNN2 ACTR3B SUMO3 GPBP1 OSBP2 PPP1R12B GPAM ADAMTS5 MEIS1 PPARGC1A AP1M1 BHLHE40 CD37 NEDD9 PRDM1 SETD7 TBX3 ARSG FAM117B JPH2 ERAL1 ARHGEF9 CDKL3 PRAME TMEM181 PROSER2 FSCN1 GPCPD1 TBC1D9 TNFSF9 IFT38 DUSP6 SLC16A6 ZNF503 SENP7 SVIL DLX2 ZNF768 CPEB4 ACTR1A SMIM13 DPY19L4 ELL PXYLP1 IFRD2 RUBCN FRRS1 IRGQ LOC124904542 PARPBP NEK6 ATP2B1 APBB3 CBR1 LATS1 TMEM160 STEAP4 DHRS7 SFMBT2 SALL4 BDH2 C11orf86 DUSP1 UQCC1 SOCS5 MN1 REXO1 PHLDB2 DUSP4 NOM1 RHBDF2 WDR13 SERINC2 JUN GRAMD2B RSU1 PPDPF BACH1 ZFTA SLC3A1 YOD1 KBTBD6 SEMA3B RIOK1 SLC35A4 BCL7A HMGB1 ELL2 PRKACA PHLDA1 KITLG XRN1 SMCO4 SPRING1 PLAUR SLC1A3 KIDINS220 BCR UGCG HNRNPM SLC7A5 PDSS2 SELENOI PANK1 RANBP10 SCML1 MTMR1 ZNF74 NREP MFSD12 SAMHD1 CRYAB ST6GALNAC2 DFFA ELFN2 FBRSL1 CLPTM1L NCOR2 CACNB2 DUSP8 SHROOM3 PDK4 ARRB1 IL6R BCAR3 GALNT2 PTGES2 SACK1A GPRIN1 TCIM ETV5 CEBPA NYAP2 CXADR SETD4 NFKBIZ IQCE OAZ2 ATP13A2 SSH2 DUSP16 MAPKAPK2 SCRIB TLNRD1 SMOC1 GET4 MAP3K7 TALDO1 PTBP2 MTPN RALGAPA1 ASCC2 OTUD3 LRRC8A ELAVL1 ZBED1 LIN7C TNRC18 TUBA4A GCOM1 TOR4A FBXO9 FBXW7 CCDC88C AHR CLK1 CACTIN DHRSX BRD9 KPNA5 THBS1 E2F7 TGFBR1 LMTK2 FZD10 CARD14 PRR5L EHMT1 ATG4A GRB10 WDR44 GPC1 SYT12 TMEM178B PPP1R14B IRF2BPL ALCAM GDAP1 WSB1 CYB5B TMUB1 PPTC7 STRN C1orf52 MLLT3 WDR35 JUP LRRC57 PPP1R9B SCML2 PHTF2 ZNF627 KHSRP CREBL2 NOC4L TSHZ2 HYCC2 PACSIN2 SLC44A2 GRK2 SLC45A4 CTU2 MB21D2 IER2 CHML UBASH3B ISOC1 PIP4K2A OTUD1 URI1 OSBPL1A CWF19L2 DYRK2 AGPS TRIB1 ATP8B4 SOX4 RTN4RL2 KLF9 GABRE AOPEP KRT17 P4HA1 EVL NFAT5 RHOB CBLB ELF3 LSM7 NR4A1 NR4A3 RNF182 FOS BMP2 CYP26B1 STK40 EMC10 TSC22D2 JUND RHOU UBE2H PPOX PVR B3GALNT2 DLX1 EMD HINT3 FHL1 ANKRD46 BICD2 ARID3A DKK1 EFHD2 DYNC2H1 KIAA0513 MAGI1 ARSK B4GALT1 VPS37B IGF1R KDM7A STARD3 PRTG RCAN1 PACRGL BDNF PCMTD2 IKZF5 CASP9 CITED4 SORBS1 TIMP3 CXCR5 GLO1 PTGS2 TNFRSF21 TFB1M PPFIBP1 TMEM213 RNF2 NEXN XPR1 IRS2 MINDY3 VTN LMNB2 PER2 NEDD4L POP1 ONECUT2 NPAS2 ACVR2B RAI14 SLC23A2 CBX6 ST3GAL1 PELI1 TGFB2 CGA CSNK1E PHC1 TUBB3 PLOD2 DZIP3 MIDN INTS1

Column: 12885_2016_2374_MOESM1_ESM.xlsx-Table_S6B-Unnamed_1
Genes (397): GPAM GLCCI1 ARHGEF9 DYNC2H1 HERPUD1 BCR MTMR1 RHOB SFMBT2 AHR E2F7 BCL7A FBRSL1 MAGI1 MN1 GALNT2 EFHD2 CACNB2 PELI1 CSRNP1 TGFB2 ELL2 OTUD3 CSNK1E VGLL4 STRN4 LSMEM2 THBS1 SAT1 KITLG CNN2 ITGA2 SYT12 SACK1A SCRIB MAP2K2 TMEM160 CRYAB TMEM178B PPP2CA TRIB1 PROSER2 PPP1R12B LMTK2 DRAM1 TALDO1 CYTH1 SMARCA4 TXNIP TCF12 AGPS SETD7 ZNF627 PPFIBP1 ALCAM EMC10 ARID3A PDK4 PPARGC1A TNRC18 ACTR1A CACTIN PXYLP1 IQCE SLC3A1 EMD PYGL XPR1 FAM234B ATF3 GPR37 ZFTA KBTBD6 GRB10 VPS37B JPH2 ANKH LTAP1 FZD10 TOP1 KIAA0513 KDM7A SVIL ISOC1 PPP1R14B ADAMTS15 STEAP4 LRRC57 TNFRSF21 FBXO9 SLC45A4 PCMTD2 ATG4A TBC1D9 TUBB3 MIDN ELFN2 IKZF5 NOM1 FNIP2 XRN1 JUND FZR1 ONECUT2 PRTG SLC7A5 GPRIN1 SETD4 GRK2 AMIGO2 CD37 SLC23A2 BDNF SOX4 AP1M1 TGFBR1 RNF182 WDR35 NCOR2 PRAME PRR5L IRGQ ANKRD46 RNF2 SAMHD1 HIPK1 DOCK4 RHOU HINT3 NEDD9 CPEB4 CDKL3 NR4A3 ZBED1 TMEM213 SH3GL1 LRRC8A TCIM GRAMD2B DUSP16 MINDY3 DUSP4 TIMP3 SFXN1 GPBP1 OTUD1 UGCG MAPKAPK2 IGF1R ANK3 RSU1 LSM7 TMEM87A LIN7C KHSRP GPC1 MARCHF8 MAFK TSHZ2 RAI14 SENP7 CNST SLC22A3 TULP4 DYRK2 NFAT5 URI1 CBX6 AOPEP CCNY CWF19L2 CBLB DLX1 CREM ELL HMGB1 CBR1 TBX3 IER2 PHLDA1 FOXK1 ARSG CREBL2 IER3 ST3GAL1 ADAMTS5 UBE2H SYN3 PLOD2 LATS1 ACVR2B B4GALT1 UBASH3B LLGL1 CXADR DCLK2 FRRS1 MFSD12 PLEKHM2 DHRSX GPRC5A PHLDB2 HBEGF GLO1 RHBDF2 FSCN1 CTU2 CD83 PTGES2 RALGAPA1 HNRNPM CCDC88C CGA ARSK EHMT1 HTATSF1 NEDD4L DUSP6 TMUB1 MAP3K7 HCN2 B3GALNT2 KIDINS220 INTS1 FAM117B FOS ZNF74 B4GALT3 ATP8B4 ARRB1 PPDPF OSBP2 PPTC7 ERAL1 NEK6 NACC2 NYAP2 TOR4A ACTR3B MLLT3 TNFSF9 ODC1 HOXA10 SOCS5 SMCO4 OSBPL1A RTTN NOC4L SLC43A2 PACRGL IER5 SMIM13 JAG1 HYCC2 PHLPP1 TLNRD1 JUP DHRS7 IL6R ELAVL1 ATP13A2 ASCC2 PLAUR CYP26B1 VDR IFT38 SELENOI NPAS2 DOHH BMP2 C11orf86 CITED4 ARRDC3 SLC35A4 BICD2 ST6GALNAC2 SUMO3 SALL4 YWHAG CYB5B OAZ2 KPNA5 DPY19L4 NEXN STK40 PIP4K2A CENPB IRS2 PRDM1 CLK1 P4HA1 STRN NREP ETV5 PPP1R9B LMNB2 RUBCN PPOX JUN BDH2 ST6GAL1 PTBP2 SSH2 NCS1 NFKBIZ PVR MEIS1 CARD14 YOD1 SHROOM3 BCAR3 ZCCHC24 SLC1A3 CXCR5 ZNF503 CHD8 RCAN1 STK38L SLC3A2 SCML1 DMD TFB1M ADARB2 ELF3 STARD3 WDR13 FHL1 TADA2B IFRD2 DKK1 ATP2B1 GET4 MEIS2 SCML2 RTN4RL2 PRKACA TUBA4A PTGS2 F2R CEBPA WDR44 SPRING1 DUSP1 SLC16A6 DCP1A EVL POP1 IRF2BPL PHTF2 DUSP2 MB21D2 PER2 CRISPLD2 ALDH1A3 NR4A1 M6PR PACSIN2 PHC1 CFAP206 KLF9 KPNA4 CEBPD TMEM181 SORBS1 CLPTM1L KIAA1549 GDAP1 GPCPD1 DFFA CASP9 KRT17 CHML PEX3 TSC22D2 PANK1 RANBP10 WSB1 C1orf52 EIF4G3 SMOC1 RGS2 SERINC2 URB1 DLX2 BHLHE40 UQCC1 PDSS2 RIOK1 USP53 PI4KA ZNF768 NPTX1 FBXW7 SLC44A2 PARPBP BRD9 DZIP3

Column: 12885_2016_2374_MOESM1_ESM.xlsx-Table_S6C-Table_S6C_-_Downregulated_genes_in_siEXT1_condition
Genes (85): FUNDC2 FADS3 LEPROT LRP8 TMEM64 TRIM16 FYCO1 LRP11 SRGAP2C EXT1 G6PD PALM TYSND1 RIN2 GCLM SUZ12 HSDL1 ZMYND11 NFATC2IP MRNIP OLR1 HYAL1 DESI2 MDFIC VSIG10 GLCE ZNF367 FANCE RETSAT TMED2 SUMO2 VAMP7 STK24 UHMK1 SMYD2 RNF149 FLOT2 APOL6 SLC12A3 GPD2 FGFRL1 CARMIL1 TOMM22 TVP23C-CDRT4 SPDYA CRIP2 FKBP4 SCARA3 NDUFB2 PDE4DIP CAV1 PIR PJA2 TACC1 MAMDC2 SHCBP1 CNGB3 PPP1CB ADAMTSL4 TVP23B NFKB2 TMEM109 MYBL1 PAQR5 PCSK9 CKAP4 FMR1 CREB3L2 TMEM45A TRAK2 RECK RAB18 IGFBP3 SESN3 FADS1 NXPE3 RRM2B REEP3 SQSTM1 PHLPP2 MEMO1 CDC50A RAB31 CDKN2C SYPL1

Column: 12885_2016_2374_MOESM1_ESM.xlsx-Table_S6C-Unnamed_1
Genes (80): SPDYA SMYD2 TYSND1 FKBP4 NDUFB2 GLCE GCLM MYBL1 ZNF367 REEP3 G6PD RRM2B TMEM64 NXPE3 UHMK1 SYPL1 STK24 PALM MRNIP ANXA8L1 RETSAT HSDL1 CAV1 SCARA3 SQSTM1 LEPROT CDC50A FUNDC2 PJA2 TVP23B PIR NFATC2IP MEMO1 TVP23C-CDRT4 CARMIL1 TMEM45A ADAMTSL4 RAB18 OLR1 DESI2 FMR1 RAB31 CDKN2C VAMP7 SHCBP1 SUZ12 CRIP2 TMEM109 TRAK2 FLOT2 IGFBP3 PPP1CB PCSK9 EXT1 RNF149 APOL6 LRP11 SLC12A3 CREB3L2 NFKB2 LRP8 ZMYND11 MDFIC RIN2 CKAP4 TOMM22 FGFRL1 FYCO1 PHLPP2 FADS3 SESN3 MAMDC2 FANCE PAQR5 TACC1 RECK TMED2 CNGB3 HYAL1 GPD2

Column: 12885_2016_2374_MOESM1_ESM.xlsx-Table_S6E-Table_S6E_-_Upregulated_genes_in_siFBXW7_condition
Genes (171): RNF182 SVEP1 STRC TSPAN1 MME SPINK5 C1QTNF1 RANBP10 DDX60 PCSK1 RIGI PLPP3 MCF2L ETV4 CDKN1A LIPA KMO IFIT2 HOXA10 PPP2CA SPINK4 TC2N FAM78A PROSER2 IQCE KRT17 FOSL1 NFIL3 ISG20 SLC45A3 PLAUR GPC1 SRGAP3 FHL1 SERPINE3 BICDL1 SH3TC2 CASP9 MARCKSL1 VMA22 ERAL1 CCNY CDKL3 S100P ZC3HAV1 ELOVL3 PTBP2 C3 OSBP2 CASP1 CKMT1B RORC STK17A MMP15 SH3RF3 CARD16 FZD4 IRX3 SLC1A3 GFPT1 HSF2 NICN1 ACSL1 DUSP6 RAB8B UQCC1 TBC1D30 C11orf86 KBTBD6 CCDC71L OASL ENPEP PLEKHM2 NCF2 PPP1R3F CTNNA2 UST MIDN TRIB1 IER5 SLC3A1 SACK1A PPARGC1A REDIC1 KCNH5 SHANK3 JUND SARM1 SLC68A1 DTNA CHCHD6 TNFRSF21 BCHE CENPB BCL7A IFIT1 CASP4 PRDM1 NFKBIZ CTU2 ANKRD13B GDAP1 TFB1M MARVELD1 TP53INP1 RTL8B DMD AHR IFI44 DKK1 LTAP1 TRANK1 SMOX LOX SALL4 BMP2 DUSP4 TPST2 SPRY2 CREM VMA12 CFI DHX58 MAPK4 GPR153 ANGPTL4 STEAP4 ETV5 RGS2 RHBDF2 PTGS2 ISG15 SEMA3B CFB TMC5 ZSWIM4 IER3 CGA SFXN1 SPRED2 IL7R IFI6 ISOC1 SLC2A13 CKMT1A NR4A1 CFD EMC10 GRB10 DRAM1 SLC35C1 ITGA2 MAP3K10 NUTF2 PLEKHG1 BORCS5 CBR1 TNS4 ST6GAL1 FBRSL1 FOS MAFF MSX1 PHLDA1 IFIT3 CD83 ACSL5 VPS18 VTN HIPK1 BCAR3

Column: 12885_2016_2374_MOESM1_ESM.xlsx-Table_S6E-Unnamed_1
Genes (170): FHL1 TRANK1 MARVELD1 MT-ND1 ETV4 STK17A ACSL5 CDKL3 FOS IFI6 MAP3K10 HSF2 ISG20 AHR SMOX MAPK4 DUSP4 ANKRD13B KBTBD6 IQCE TFB1M IFIT1 PLEKHG1 PRAG1 MCF2L CBR1 BCAR3 UQCC1 LTAP1 CASP4 OSBP2 IER5 PROSER2 RORC RTL8B PPP1R3F ZSWIM4 CCL5 BMP2 ISOC1 TC2N IER3 MME SARM1 VPS18 RGS2 CENPB SERPINE3 OASL RIGI LOX PLEKHM2 CASP9 LIPA HIPK1 GRB10 C3 SLC68A1 SALL4 PTGS2 ISG15 PRDM1 RANBP10 CFD MMP15 CFI DHX58 NCF2 PCSK1 KRT17 SVEP1 CTNNA2 EMC10 CFB GPC1 SLC1A3 CD83 RHBDF2 CGA DMD IFIT2 HOXA10 SPINK5 TRIB1 ETV5 SFXN1 PPARGC1A CCDC71L CDKN1A REDIC1 RNF182 CREM NFIL3 C1QTNF1 IL7R SRGAP3 FBRSL1 SLC3A1 ZC3HAV1 IRX3 MT-CO3 UST GPR153 ITGA2 SLC35C1 KCNH5 SPRY2 BCHE BICDL1 SACK1A GFPT1 DDX60 TP53INP1 RASL10B GDAP1 MSX1 CARD16 TMC5 ANGPTL4 NICN1 PTBP2 BORCS5 PLPP3 KMO DRAM1 STEAP4 RAB8B TSPAN1 FZD4 CASP1 SPRED2 DUSP6 CCNY SH3RF3 BCL7A TBC1D30 PHLDA1 FOSL1 IFI44 TNFRSF21 ST6GAL1 C11orf86 SPINK4 MARCKSL1 SLC45A3 IFIT3 PLAUR TPST2 ENPEP DKK1 TXNIP NFKBIZ JUND VMA22 SHANK3 CTU2 TNS4 DTNA ELOVL3 PPP2CA ACSL1 MIDN ERAL1 TARP S100P CHCHD6 MAFF SLC2A13 NR4A1 SH3TC2

Column: 12885_2016_2374_MOESM1_ESM.xlsx-Table_S6F-Table_S6F_-_Downregulated_genes_in_siFBXW7_condition
Genes (194): CDCA7L ADGRG2 ASPH LATS2 PI4K2B ATP8B2 ARB2A TVP23C SGPL1 DPY19L3 RAB18 CAV1 API5 ZBTB10 NCEH1 GIPC2 RBL1 DPY19L1 CLTCL1 GCLM KAT2B ANKRD13C B3GLCT TRIM16 CBFB TGFBI TPM1 ABCB6 RDX TNRC6A SEMA3C IDS PBX3 CCN1 MBNL2 IL1RAP DICER1 SLC7A11 CLVS1 MAPK1 MPP7 SLC39A11 NEMP1 H2AC11 PDCD4 ADAM9 ADI1 ACVR2B STBD1 AGPAT5 MRNIP THAP5 STK38 TLCD4-RWDD3 EDIL3 AXL HMOX1 CDK6 GALNT1 MGP CDON SORT1 WDR76 SPOPL VAV3 TMEM64 SACS NEK7 SEPTIN11 KLHL15 ERO1A TINCR USP46 APLP2 CEP97 PCLAF SLC2A1 MAP3K12 TFDP1 PALS1 SLC1A4 OLFML2A WNT3 MYBL1 EEA1 NEGR1 MBOAT1 PLD2 HSPB8 EMP3 ABCC2 NEFH MAMDC2 EPHX1 CALD1 FAR2 PIMREG LONRF1 SCP2 OAT ARHGEF28 LCOR LBR SLC48A1 NQO1 STYX PTPRJ ERLIN1 TXNRD1 KRT80 N4BP2 FAM47E-STBD1 ENOPH1 IGFBP3 DERL2 PAPLN RECK C12orf60 DNAJB4 H2AC13 ARFGEF1 PRKCA KATNAL1 TLCD4 BACE1 HMGB2 TMA16 YES1 PJA2 CEMIP2 TCF19 TVP23B MTMR4 FAM216A DNAJC6 TMEM170B SLC25A40 ZNF652 TRMT6 FBLN2 MANEA PALLD TVP23C-CDRT4 ZNF367 SLC12A3 EZR MT2A P3H2 WEE1 ROCK2 CDKN2C PIR SQSTM1 POGLUT3 CCNE2 UACA REEP3 ADGRG1 MELTF ELAVL2 LIMK2 NXPE3 ADCK2 AGFG2 IDH2 TM4SF1 GPR180 TIMM17A SEMA6D MIGA1 TMC7 LMNB1 DTYMK ALPK2 FNDC3A FAT4 FYTTD1 MYPN GAMT RFK MAP3K2 SMARCD3 SDC2 ERCC6 MYH10 GTF2A1 PSRC1 ADAMTS10 GALNT7 GXYLT1 NEDD4 ARHGAP18 ATL3 CMTM4

Column: 12885_2016_2374_MOESM1_ESM.xlsx-Table_S6F-Unnamed_1
Genes (190): KAT2B SPOPL IDS ZBTB10 SEPTIN11 LCOR ADI1 FAR2 ABCB6 LMNB1 CDON SACS THAP5 SLC2A1 P3H2 AGPAT5 DNAJB4 CCN1 TCF19 LBR IGFBP3 ADGRG1 ANXA8L1 EZR EDIL3 TFDP1 TMC7 GAMT MAPK1 MYH10 HSPB8 PIR C12orf60 HMGB2 STK38 SQSTM1 CDKN2C GCLM MAP3K2 UACA STYX TMEM64 SLC48A1 RBL1 PAPLN NQO1 ZNF652 NEDD4 DERL2 DICER1 SMARCD3 TIMM17A ENOPH1 FBLN2 GTF2A1 SDC2 SLC7A11 PALLD YES1 MGP TXNRD1 ADCK2 MAMDC2 PTPRJ FNDC3A ADGRG2 CLVS1 SORT1 ARFGEF1 GIPC2 TRMT6 TNRC6A ELAVL2 USP46 DNAJC6 ERO1A LIMK2 MT2A B3GLCT CCNE2 TVP23C-CDRT4 BACE1 RECK REEP3 ANXA8 SGPL1 TVP23B ACVR2B CDCA7L PRKCA TGFBI LONRF1 TVP23C ERCC6 SLC25A40 ATP8B2 MPP7 ARB2A PLD2 EEA1 MBNL2 MBOAT1 FAM216A ALPK2 RFK MAP3K12 NCEH1 CMTM4 CALD1 WEE1 MRNIP MYBL1 MIGA1 IL1RAP OLFML2A TLCD4-RWDD3 PSRC1 TINCR ERLIN1 ANKRD13C NEGR1 ASPH OAT CEP97 SLC1A4 EMP3 ARHGAP18 IDH2 WDR76 GXYLT1 RAB18 HMOX1 CEMIP2 NXPE3 ADAMTS10 NEFH PIMREG CDK6 STBD1 POGLUT3 SLC12A3 ARHGEF28 TMA16 ATL3 NEMP1 MYPN KRT80 CLTCL1 GPR180 ZNF367 CAV1 N4BP2 SCP2 AGFG2 MANEA SLC39A11 RDX DTYMK SEMA3C GALNT7 KLHL15 TM4SF1 PBX3 CBFB ABCC2 AXL FAT4 VAV3 DPY19L3 NEK7 FYTTD1 ADAM9 MELTF GALNT1 PALS1 PCLAF DPY19L1 SEMA6D ROCK2 EPHX1 APLP2 MTMR4 API5 TLCD4 H2AC12 PJA2 TPM1 KATNAL1 TMEM170B LATS2

Column: 12885_2016_2374_MOESM1_ESM.xlsx-Table_S6G-Table_S6F_-_Co-regulated_genes_by_EXT1_and_FBXW7
Genes (443): CCN1 DUSP4 GPCPD1 RAB18 OTUD3 CACUL1 ME1 DCP2 BHLHE40 GPN3 PCSK1 CDKN2C IFI16 PALM CASP9 SARM1 HSPA5 USP11 COL4A6 MAMDC2 CBR1 SPRED2 TMEM109 PHTF2 FBXO9 ABCC2 OSBP2 NR4A1 IGSF3 SHROOM3 FHL1 RAD54L2 SEMA3B PHLDA1 REEP3 PPP2CA COL4A5 SDC2 C12orf60 PLXNA2 OAT DUSP6 ZNF367 FARP1 SEL1L3 FN3KRP FOS MARCHF8 KRT17 SLC45A4 IRX3 CENPB XBP1 UBE3C GPR37 CHKA PANK1 CACTIN TACC1 FHL2 ACTR1A HCN2 CCND1 GALNT2 SMARCA4 TLR4 PRKCA IMPA1 ABHD14B MYO5C CHML CREM SLC2A3 UBE2F TFB1M SACK1A LIPA STK38 ARHGEF4 RHBDF2 CDKN1A DUSP5 PDK4 PLS1 NAA60 SQSTM1 ELK4 PPP1CB ETV5 MAMLD1 CD59 SMAP2 TRIB1 EMC10 KBTBD6 NIPA2 ALKBH5 IFT80 ETV4 NPAS2 ECH1 CLVS1 STK17A KCNH5 NFATC2IP TEAD2 CCDC68 ATP6V1C1 STK40 C6orf89 NRAS MATN2 TMEM65 KATNAL1 HSPB8 HNRNPM PSD3 ZNF668 RREB1 IER3 P4HA1 TOR4A TRIM16 SLC12A3 SLC1A3 ENOX2 CD83 N4BP2 RAVER2 GET1 PODXL2 ANKRD46 GRB10 LRRC8A FGFRL1 TLNRD1 TAF9B ALPP ADAT2 TUBA4A PROSER2 ACAP2 HSF2 FBXO31 ST3GAL6 NT5C3B BDH2 MB21D2 CTU2 LSMEM2 MARCKSL1 TFRC LAMB3 CDKL3 SCARA3 ATPSCKMT ESRP2 XPR1 PITPNC1 TVP23C-CDRT4 GCLM MAPKAPK2 ZBTB41 SFN SLC3A1 OGFOD3 PAQR3 MIDN PLCL2 SPR UHMK1 MAML1 AEN LONRF1 GET4 IGFBP3 NXPE3 MAP3K7 SHCBP1 ECSIT RPS6KC1 CEBPA PAN3 USP37 REXO5 FZR1 MYOF MAP2K2 CNTRL SLC39A6 CLPTM1L GDAP1 ATP11C MINDY2 GAN SORBS1 CYB5B PNPO PRDM1 TMEM64 KRT80 DMD CLIC4 GPC1 KITLG VTN GFPT1 DYNC1LI2 TWSG1 PREPL EPHX1 KPNA5 DEPDC1 FMR1 ZNF629 ACVR2B HERPUD2 CGA GXYLT1 NAV1 ENO4 IFRD2 PJA2 ZNF598 ERAL1 VPS18 SLC38A12 RB1CC1 JUP EPHA5 BTBD10 RC3H2 DLG2 NOC4L ATP8B4 RTN4RL2 DDB2 HRH1 UBE2H DNAJC12 DNAJB2 FBXO42 DHCR7 UBXN8 CDK6 ST3GAL1 DLX1 VGLL4 FARS2 ZNF503 NUTF2 UCP2 UST PUS7L PPARGC1A EFNA1 VMA12 C3orf52 SBNO1 CCNYL1 C11orf86 SLC1A4 MRNIP PTGES2 KLF9 TVP23B TMTC3 DOCK4 ATP13A2 ELAVL1 ADARB2 UQCC1 SFXN1 SENP5 JUND BCL7A CDC50A RGPD5 TSC22D4 TECPR2 PCLAF PLAC8 MT2A MAP1S LTAP1 RNF7 CACNB2 ISOC1 ACTG1 B4GALT3 SUCO CWF19L2 TRIM47 UBE2D1 CSMD1 SLC25A24 FZD10 TNRC18 SNX25 KMO ASS1 DKK1 RANBP10 MYBL1 G6PD ELL POLR3G IER5 FAM3C TNFRSF21 SLC3A2 BMP2 GRK2 ITPRIP ZNF618 SALL4 SLC35A4 RYR2 RECK CITED4 IDH2 CXCR5 SCML2 HEXIM1 ZNF219 MGP GNB1 BIRC3 TCF19 PIR TJP2 DDAH1 STK16 ZFX CSNK1E HOXA10 BLOC1S6 CHD8 TLCD4 CBX6 ST6GAL1 PAPLN TC2N B4GALT5 RFK ITGA2 ANLN TGFBR1 CNST APBB3 EFEMP1 PAK4 POMGNT2 OSGIN2 OLR1 BACH1 CKAP4 NBEAL2 EXTL3 DCBLD2 FANCE PPOX ADGRG1 B3GALNT2 STEAP4 SHTN1 LSM7 CAV2 IQCE GATAD2A ZNF746 DOCK9 TNFAIP1 CAV1 SNX13 PHLPP2 FADS3 CREB3L2 SOX4 URI1 CAPN15 PRAME PLEKHM2 CCNB1IP1 HSDL1 CCDC47 DRAM1 ZBTB10 JAG1 SMOC1 PTBP2 NPTN ZFTA RNF182 HIPK1 ZBTB7A MED24 NFIL3 CRIP2 THSD4 GLMP PHLDB2 BCAR3 SLC26A2 TMX3 PTGS2 VSIG10 AHR NFKBIZ SCRIB TBX3 CALD1 SECISBP2 AK3 NEIL3 SLC7A5 RGS2 MEOX1 FBRSL1 ZNF831 OTUD6B HOXC13 GRAMD2B GOLGA5 SCML1 MN1 PLAUR LDLRAP1 CBR4 ZMYND11 RTL8C ATXN7L3B API5 CEBPD MMP15 SLC46A1 TMEM87B CD37 SLC25A20 TPBG TLE3 STRADB SETD4

Column: 12885_2016_2374_MOESM1_ESM.xlsx-Table_S6G-Unnamed_1
Genes (439): CBR4 TLCD4 PIK3R2 PPOX CXCR5 TLR4 SNX13 ACTR1A ANLN KMO SFN COL4A6 SFXN1 ECH1 ISOC1 TUBA4A ME1 PTGES2 PRKCA API5 CLIC4 ALKBH5 BIRC3 UQCC1 DYNC1LI2 ENO4 SHROOM3 CNTRL HSDL1 NPTN TMEM64 PPARGC1A OLR1 CWF19L2 CSMD1 PLCL2 B4GALT5 GCLM MAMLD1 UHMK1 SLC3A1 CCDC68 EFNA1 KCNH5 TSC22D4 FGFRL1 GPN3 SCARA3 CD37 CHD8 ETV4 BHLHE40 EPPK1 DUSP5 PLXNA2 RB1CC1 STK16 IFRD2 DNAJC12 LRRC8A NFATC2IP ZNF629 KATNAL1 NIPA2 DCP1A MAP3K7 MAP1S IKBKG LTAP1 SLC1A3 LIPA FMR1 SLC12A3 FHL1 SLC26A2 ANKRD46 ARHGAP19 DOCK9 SLC35A4 ADAT2 BDH2 DNAJB2 GET1 POMGNT2 ZNF618 CHML HERPUD2 IMPA1 CCNYL1 GRAMD2B PJA2 CREM ETV5 PREPL TVP23C-CDRT4 BMP2 FOS EFEMP1 SCML1 RNF7 SOX4 MARCHF8 EPHA5 SLC2A3 ATP13A2 STEAP4 TVP23B CACTIN ABHD14B FBXO31 HIPK1 ZMYND11 CTU2 CITED4 H2AC12 RC3H2 CBX6 ATPSCKMT ATP11C BCL7A N4BP2 EXTL3 ZNF219 MN1 SENP5 PPP1CB SCRIB PTGS2 FAM3C CDC50A CDKL3 XPR1 ZNF367 CRIP2 MARCKSL1 PIP4K2B ERAL1 ZNF831 PAK4 TLNRD1 CDK6 DLG2 CEBPA IFT80 STK38 AEN TMX3 ZBTB10 PDK4 OTUD3 NEIL3 TJP2 CREB3L2 PHTF2 ZNF668 CACNB2 PLS1 ENOX2 NBEAL2 PLEKHM2 B4GALT3 HSPB8 ADARB2 FHL2 KRT17 STK17A MAPKAPK2 PHLDB2 ABCC2 CAPN15 LONRF1 MIDN PIR USP37 TAF9B SECISBP2 KPNA5 KBTBD6 CBR1 PAN3 MYO5C GRK2 MMP15 IGFBP3 TPBG TWSG1 ADGRG1 LAMB3 MINDY2 GOLGA5 SPRED2 GFPT1 ANXA8L1 C11orf86 CEBPD TCF19 MT2A P4HA1 IRX3 XBP1 TMTC3 DKK1 GAN MRNIP IDH2 CASP9 TBX3 C6orf89 IFI16 ZBTB41 SBNO1 USP11 OAT RFK TRIB1 DEPDC1 BTBD10 UBE3C PRAME PSD3 KITLG CKAP4 SARM1 THSD4 OTUD6B RANBP10 FN3KRP DMD RAVER2 C12orf60 PPP2CA CLVS1 FADS3 FARP1 RNF182 GET4 LSMEM2 ATXN7L3B JUND ZNF598 CCDC47 RTL8C ELK4 ACVR2B TECPR2 GNB1 FANCE NR4A1 RTN4RL2 PODXL2 PTBP2 ASS1 PHLPP2 ECSIT UBE2F ELL LSM7 PRDM1 UCP2 RAD54L2 NFIL3 RREB1 ZNF503 MAML1 FBXO42 TRIM47 ZNF746 HOXC13 PANK1 EMC10 GPR37 STK40 TEAD2 SPR MEOX1 SMARCA4 NT5C3B RHBDF2 REEP3 CCND1 HEXIM1 CSNK1E OSBP2 TLE3 GRB10 SLC39A6 DRAM1 FZD10 RPS6KC1 DHCR7 SDC2 PHLDA1 IER3 SMAP2 GLMP HCN2 NFKBIZ FZR1 DDAH1 MYBL1 ACAP2 URI1 JUP HSF2 ATP6V1C1 SLC38A12 TC2N STRADB RGS2 SNX25 JAG1 ZFX ATP8B4 HNRNPM FBXO9 UBE2D1 PAQR3 SQSTM1 NOC4L CD59 GXYLT1 DLX1 TACC1 AHR ZBTB7A G6PD NAV1 NAA60 VPS18 ALPP UBE2H OGFOD3 PCSK1 TXNIP BCAR3 PITPNC1 KLF9 B3GALNT2 SEL1L3 CLPTM1L ANXA8 SLC45A4 PNPO KRT80 ELAVL1 RYR2 CCN1 SHTN1 TOR4A CAV2 MAMDC2 NPAS2 SORBS1 SLC25A24 SLC25A20 TMEM65 MB21D2 OSGIN2 NRAS SLC46A1 RAB18 TNFRSF21 GDAP1 SHCBP1 EPHX1 DCBLD2 GALNT2 CALD1 ST3GAL1 IER5 MGP DUSP6 UBXN8 GPCPD1 DUSP4 CDKN2C TMEM87B CGA DDB2 CDKN1A SMOC1 HOXA10 PCLAF HSPA5 SLC3A2 C3orf52 COL4A5 TGFBR1 CENPB MAP2K2 DCP2 RBM15B POLR3G ITGA2 ITPRIP IQCE FBRSL1 SETD4 AK3 SACK1A GATAD2A ST6GAL1 SLC7A5 SLC1A4 PUS7L SUCO RECK PAPLN TNFAIP1 PLAC8 CYB5B MYOF LDLRAP1 CD83 SCML2 CACUL1 PALM TFB1M GPC1 CAV1 CCNB1IP1 SALL4 PROSER2 UST TNRC18 NXPE3 CNST FARS2 TFRC PLAUR DOCK4 HRH1 TMEM109 ST3GAL6 BLOC1S6 ZFTA IGSF3 CHKA VGLL4
